Paper: PMC6001453
Gene lists read by software from the paper's tables and supplementary files (Rummagene). Names were converted to human gene symbols, whatever the organism studied; row order is not kept.

Column: LIV-38-1084-s001.docx-0-Gene
Caption: Saroglitazar (Figure **S1**)  Click here for additional data file
Genes (10): OPA1, COL1A1, CCL2, SOD1, FAP, MFN1, MFN2, CAT, IL6, SOD2
